Gene lists read by software from the paper's tables and supplementary files (Rummagene). Names were converted to human gene symbols, whatever the organism studied; row order is not kept.

Genes (1698): HBG1, HSPA4, CORO1C, SIRPA, PLXNB2, KRT78, AGRN, CD47, APLP1, TYR, CA4, PI4K2A, CD5L, ARHGAP1, AP3M2, CKB, PSMF1, NHERF1, APOE, LAMP1, SPARCL1, SLC27A5, SERPINA4, PSMA6, STAM, ANXA4, LAMB2, MGLL, SNCA, PPME1, VNN2, CMIP, ISG15, NEDD8, PRDX5, NFAM1, PROC, SERPINB6, CAPN7, PITPNA, SEMA7A, ARF5, ITGAX, OSTF1, LAMB1, TAGLN2, ADAMTS13, PPP3CA, CAPG, HAPLN1, KRT80, AHSG, ALPI, PLA2G7, STX4, CELA2A, PDIA6, MPDU1, NCAM1, C8G, TSPAN7, KNG1, TNFAIP8, PROCR, NOTCH3, FAT4, CA2, FCER1G, ATP6V1B2, ATP6V0A1, KRT23, CST6, TM4SF1, RAB4B, VAT1, ILK, PECAM1, STAT1, NCKAP1L, CFL1, VPS35, CNP, DCXR, S100A11, ANO6, DMBT1, RAP2B, XPNPEP2, ERP44, PRXL2B, CYCS, ADAM10, SERPINA5, CDH23, GFM2, CLEC5A, AIDA, KRT17, AKAP12, NDUFAB1, HSPA9, MARCKS, MUC2, TUBA1A, HK1, NIPSNAP1, ACTR3, S100P, PRKCSH, FSCN1, ARPC1B, LAMTOR2, CD209, SVEP1, HFE, PRTN3, PLSCR3, ATG7, RTN4, HPCAL4, SIGLEC7, NCCRP1, RAP1B, TGFB1, HPRT1, C8B, APOC3, PCK1, ETFA, MGAM, ME3, QSOX1, PKP4, PIP, ANKFY1, GUSB, FTL, PGD, GPLD1, COL1A2, GPRC5B, BST2, ADSL, MUC1, CTRC, MARCHF8, ADGRE5, PSMC6, SLC1A3, TF, ITLN1, MTX2, GMPPB, KCNAB2, C4BPB, GPX3, RAB5B, LPL, SRC, S100A16, SH3GL2, GPC1, VWF, TSPAN9, SLC6A9, MSN, PSMA1, PCDH1, BTD, SIGLEC9, JUP, HSPA12B, VIM, HLA-DRB4, RAD23A, SLC6A8, ACO2, BPGM, PSMC2, HEBP1, TMEM132A, ALDH7A1, ITGA2B, SFTPD, ACTN2, HBD, TSPAN1, PLEC, TMEM9, NDRG3, GLOD4, CUL3, CD34, PFN1, IDH3A, PTPRZ1, LYN, FCGR1A, FTH1, GNG11, PPBP, CELA3A, LRRC57, RBP7, APOBR, TLNRD1, HSD17B4, SLC40A1, TNFSF10, ARG1, PSMA2, RGS19, EFNB1, PRPS1, MTHFD1, TG, SRGN, TLR2, PSMA4, ANKH, HPX, CD37, FBLN1, PFDN1, ABCB4, GMPPA, HLA-DPB1, LUM, SYNGR2, UBR4, SLCO2A1, RILP, ERAP1, CSTA, NIT2, ECM1, C7, MCAM, CXCR4, HBA1, MPP7, ATP2B4, AGT, DSP, SUSD3, KRT5, JAG1, IQGAP1, PSMA3, MMRN2, CLTA, RAP2A, ADAP1, F7, SLC1A5, DSTN, SHROOM3, AKR1A1, EFHD2, PLVAP, ADGRF5, BLVRB, ALCAM, PRSS3, CTDSP1, TPM4, PRPSAP2, RANBP1, IGSF8, CAPZB, AFM, PRKACB, PSMD5, CANX, PI16, DDX3X, CMPK1, MIF, SLC16A1, CFI, PSMB4, S100A4, PTPRT, SPTA1, KRT2, LGALS7, OLA1, CD247, CLDN5, VSIR, ADH5, SPTB, P2RX1, LAMTOR5, TNC, TXNDC5, FABP4, SSC5D, NUCB1, CLCN3, SLURP2, PSMB6, BAZ2A, GNG7, RAB2A, NPEPPS, DCTN1, CEACAM8, ITGB5, CEACAM3, ATP7A, SPP2, GPRC5C, ABAT, TSPAN33, SOD2, F9, PDCD6IP, STIP1, LCN2, ITGA9, CMTM6, SFTPB, KEL, EHD4, MTTP, SERPINA6, IL18R1, C1QC, CLCA1, UNC45A, SMIM1, MAT2B, PYCARD, KRIT1, LBP, PSMD3, CRKL, MPO, ACAN, THBD, LAMP2, TBCB, CLIC5, AP1B1, C2, VPS37B, ST3GAL6, RAB21, LRRC32, CORO1A, ARL15, MMP9, PSMB9, CALCRL, LCP1, PGM1, COL6A6, LNPEP, APOM, PPM1A, OGDH, TTYH3, HSPH1, RYR3, GLTP, C8A, COTL1, AKR7A2, NHERF2, PRKAG1, NDUFS3, IFI35, LYPLA1, LDHA, OXER1, ARPC5L, USP5, PPP6R3, SOD1, NECTIN1, ECSCR, USP15, TFG, FASN, PON1, ADGRG1, GSS, SERPINF2, MS4A1, HSPA6, COPS8, C1QA, CD19, PFKP, PKHD1L1, SLC29A1, GGT5, CD48, PTPRF, EMB, TARDBP, CELA3B, HCLS1, VAPA, PLXNC1, EZR, S100A13, CLPX, SH3BGRL2, CETP, HSPB1, ADRM1, PLXDC2, HMCN1, SNX3, APOH, PI4KA, FGFBP2, KPNB1, SLC12A6, STEAP3, PSMD9, FGB, AOC3, CAP1, ABCC1, ST13, DCAF11, ENTPD5, RAB8B, NDRG2, TMC6, RBP4, RAP1A, HPR, IST1, ITM2B, CCNY, CEL, PNP, ACTN1, CNNM3, CD22, ITGA5, GNA14, WBP2, STOM, TMOD1, RHAG, PLXND1, KRT14, CES1, RPIA, SERPINB9, SLC43A1, MAT2A, ANXA11, SLC2A1, LASP1, ANPEP, DNM1, FGL1, FKBP2, IDE, GPSM3, PTGFRN, PCYOX1L, ACP2, PGLS, VCAN, CLTC, STX1A, ITGAV, SCARB1, SLAMF6, AHNAK, FARP1, C5AR1, RAN, LPA, MAL2, GNAQ, ARF4, TPP2, GRXCR2, OBSL1, SAR1A, SDHA, CEACAM4, NECTIN2, RAB5A, DSG2, GLIPR2, HBG2, TSPAN15, CDHR2, SNX18, RASGRP2, CD8A, COL3A1, PEAR1, ADIPOQ, PCDH12, HLA-A, XPNPEP1, ITGA6, CASP14, CSK, XPO7, RNPEP, ITGA1, PGM5, DCLK1, ANGPTL3, SMR3B, PILRA, RASA3, GNPDA1, PAG1, CD81, EFR3A, PROZ, NIPSNAP3A, RSU1, NCKAP1, ALDH9A1, CBR1, KRT9, MINDY1, CALR, ALDH1A1, EIF4A1, MMP8, FCN2, VCL, MYCT1, NLGN2, HEXB, PSMB10, ZYX, LYPD2, GNG10, TXNL1, STX7, CPNE1, S100A7, CFH, PGM2, NEFL, HLA-DQB1, SELP, C5, FAM151A, APOC2, LCK, PRKACA, KRT4, TGM2, FIS1, CYFIP2, ARPC3, NSFL1C, FAM234A, STOML3, HBM, CD300A, TNPO1, CAMP, GNG12, KCTD12, CHMP5, CCT3, UBAC1, YWHAB, GP1BA, YKT6, HMBS, RAB22A, ANK1, B3GNT5, CPA1, NUCB2, CAPZA2, HLA-DPA1, LCN1, GAPVD1, SLC16A3, SLC3A2, ANGPTL8, ACHE, ANXA3, DNASE1L1, SERPINB1, LSM3, COPS7B, VPS4A, ERBIN, GLS, FREM2, DCTN2, DLG4, ADD2, STXBP1, NSF, TFRC, TMC8, PPA2, UFM1, RDX, HAGH, CCT2, KRT27, RAB1A, UGGT1, PCMT1, GFUS, TXN, C1RL, PRG4, PLCD1, NCSTN, PLXNA2, ATP6V1E1, NME2, PRKCB, MYH7, RAB9A, LST1, UGP2, TSPAN14, PODXL, FCAR, CACNA2D1, PRMT5, SLC44A2, CUL1, GP1BB, PAFAH1B1, CTTN, COL4A2, GNB4, ENTPD1, APOL1, P4HB, LAMTOR3, DOK3, TPM2, EEF2, NAPRT, AK1, OXSR1, SLC6A4, STUB1, TTC14, INPP1, TALDO1, PSMC1, SLC26A3, CC2D2B, TUBB1, GPI, GCLC, GPX1, RGCC, TLN1, MYO1C, VPS37C, BROX, RAB8A, FLOT2, PAFAH1B3, PARVB, RHOG, CD151, CD58, DYNC1H1, SERPINA1, DPP3, PSMA5, USP9X, CD36, C1QB, STK26, ITIH1, GYPC, PTRHD1, FETUB, PMS1, CAST, LAMA2, EHD3, ITGB1BP1, KRT77, CCT8, DPP4, SNX6, PSMC3, CCT4, ACKR1, RFTN1, ADGRE2, MPZL1, KRT72, SELL, GGT1, ATP5F1A, CPN1, CEACAM1, EPB41L3, CKM, PRDX3, SRGAP2, ABI3BP, NRP1, GDI1, COL18A1, OAF, C4BPA, FAP, S100A6, SERPIND1, LILRB2, ATP2B1, FLG, NUCLEOLIN, CLU, PLEKHO2, PAICS, ENPP7, MYL11, HBB, DBN1, UBA1, AGO2, SLC25A4, C1R, COL6A2, ATIC, RAB15, GOLGA7, MAN2C1, PEA15, DSC3, EIF2S1, LDLR, PDIA3, PITPNB, ATRN, IGF2R, INPP5A, EPPK1, HSPA8, TOLLIP, FAS, BRK1, DDB1, OLFM1, CDH1, ORM1, MME, JAM3, VPS28, CLDN3, NAP1L1, APCS, NIBAN1, SLC44A1, SLC4A1, SLC7A1, SEC23A, CXCR1, SDHB, ITGAL, NUDT5, GNAZ, PSMD6, GPNMB, CNDP2, MYL9, RAB33B, PSMA7, NAGK, ADD1, SEPTIN5, LRP1, CHL1, RAB11B, YWHAG, F2, MINPP1, IPO5, GYPA, DMXL2, CYSTM1, TUBAL3, RPLP2, HLA-DRA, CFB, COL6A3, PSMD1, GOLGA3, STX12, DPEP1, ENG, DLAT, ALDH1A2, SLC9B2, PLPPR4, ADH1B, SRI, CD300LG, KPNA3, PTPRG, HRNR, RAC1, PRKAR2A, SLC25A12, SLC7A5, BPIFB1, C16orf54, ATP6AP2, COL4A1, GNG2, PYGB, RAB10, ATP1A3, AKR1B1, ITGB2, ACAT2, LTB4R, COPS4, TMBIM1, NIBAN2, MSLN, CYFIP1, ATP6V1A, TYMP, VSNL1, GLUD1, SIRPB1, ANTXR2, ITIH3, LILRA6, VCP, PIP4K2A, RAB1B, LSP1, COX5A, PFKM, HP, MVP, SARS1, HNRNPK, OTUB1, DDT, DERA, PON3, SERPINB3, APEH, CD44, GLUL, MYH4, PSMB1, CAT, TPM3, YWHAE, ALDOA, CPNE3, RALB, PRDX4, SNAP23, MLEC, NAPG, BAIAP2, VAMP5, GSDMA, LY6G6F, ERMAP, RUVBL1, TSPAN2, STX1B, GRHPR, PRAP1, CA1, TNNC2, EPB42, LAMC1, DNM2, ITGB1, SDR9C7, WARS1, CLRN3, FAM177A1, CRP, CLIC2, SPTAN1, FKBP1A, RP2, SORT1, LILRB3, FOLR2, CD38, COPS6, DNM1L, BTN3A3, PFAS, PKM, RAB6B, IGFALS, NRAS, ENO1, EMILIN1, GABARAPL2, CXCR2, SNX1, AMY2A, MAPK1, DNAJC7, H4C1, CD248, STXBP3, ADGRE3, SERPING1, MYH9, INA, RELN, CCM2L, AP2B1, ATP11B, APOF, HRG, SYT1, CLTB, CD3E, PSMD12, PRDX2, HARS1, TPM1, CBLN1, PSMD13, CSRP1, LDHB, F2RL3, CPD, CLIC4, ENO2, HSD11B1, GP9, USP14, ASS1, LOC102724971, OVGP1, P2RY8, ICAM3, ITGAM, UBE2V1, TUBB, PSMD11, NGEF, SH3GLB2, VAMP7, PPM1F, CDH13, SBSN, RAB35, HAL, ARRDC1, FBN1, PDHB, IDH2, KRT7, PAAF1, CPLX2, DNAJB2, SEPTIN6, ALPL, DMTN, VAMP8, ENPP4, CPPED1, LRP10, F10, F13A1, THBS3, DCD, CP, CLEC4M, FDPS, PGAM1, SHANK3, HLA-DRB3, CAPNS1, GNB2, NANS, EIF4ENIF1, ITGB7, AHCY, SCGB1D2, NME1, GP5, RAB31, CTSD, PSMD14, PEPD, SLC1A4, CAPZA1, SLC1A2, MASP1, GSN, EEF1D, CYRIB, CUTA, SERPINA3, PDCD10, ATP6V0D1, MDH1, CD63, STK24, PIGR, AP2A1, CPM, NDUFV1, TNIP1, KLKB1, CLIC3, EPHB4, MYH1, PKLR, PPP1CA, NCK2, CD99L2, CRLF3, FCSK, AZGP1, NIF3L1, PSMD2, PPP3R1, TUBB4B, F5, GP2, VSTM1, ALDH5A1, VTA1, APMAP, PROS1, SLC43A3, TBXA2R, GDI2, ALDH16A1, SERPINF1, SIT1, CTNNB1, ANK2, CD14, SAA4, PALD1, HYAL2, UROD, LCAT, ICAM2, S100A8, ABHD14B, TFPI, TUBA4A, ALOX12B, MAN2A1, SAA2, DNAJB4, VNN1, ATP6V1G1, CKMT1A, S100A10, CFHR4, EMCN, S100A9, ATP1B3, APOA1, COPS7A, IVL, MASP2, PRKAR2B, PARK7, SDCBP, SLC8A2, EIF5A, KCNN4, STX11, EMP3, LRRC7, AGR3, FCGBP, RABL3, CD55, TWF2, LAIR1, PLP1, ACTA1, RAB4A, ICAM1, PLXNB3, SNX2, CYB5R3, PTAFR, TUBA8, MMP25, PDZK1IP1, APOD, LMAN2, ITGA3, RAD23B, LAP3, SND1, TNN, EPS15L1, COMP, BPIFA1, PTPRCAP, HLA-B, CLIC1, FAH, DEF6, ELOC, CPB1, FH, COPS3, FERMT3, STX10, ARPC4, PAFAH1B2, SEPTIN2, GDAP1L1, TBC1D10B, NT5E, HMCN2, SNAP25, DOK2, SPPL2A, SELENOP, DBI, ANXA2, CFD, PTGS1, COL1A1, GNA13, NID2, BDH2, FLOT1, KIAA0319L, GSK3B, MYL6, RHOF, KRT1, HOMER3, PCYOX1, FABP5, ADGRL4, PLXNA4, APRT, ATP6V1H, ABCC4, HLA-E, CD46, GSTM5, S100A12, ST8SIA4, ZG16, GGCT, SPRYD7, KRT85, CD82, GLO1, PLG, PRDX6, DMKN, VPS25, PSME1, MVB12B, CAPN1, FCN1, C1S, KRT6A, CD99, THBS4, SNAP29, PLCB1, PC, MPP1, THBS1, VPS4B, BASP1, TNFRSF18, RPS7, RAB18, UBA7, FAT1, CD33, ITGA2, DDAH2, MYL4, GRB2, SNCG, CD101, TSN, ERICH3, PCBP2, ANXA5, IL6ST, AQP1, PTPRB, MSRA, ASAH2, MUC6, ENPEP, BST1, C9, EXTL2, MLF2, FGA, MTR, TARS1, RHOA, EPB41, SYPL1, CARD9, MFGE8, BIN1, PPA1, CRTAC1, CEMIP2, NPTN, GIMAP4, RAB7A, HSPA5, BLMH, SPARC, DDI2, BID, TMEM63B, ADAM15, LAMTOR1, PPP2R1A, GOLM1, WDR91, ADAM17, TM9SF2, GMFB, WASF2, PRSS2, TAOK3, CCT6A, IMPA1, USP47, AP1G1, RNF11, OPTN, STAB2, BMPR2, PCSK6, PSMD7, SERPINB12, TGFBI, CYBB, COL6A1, GNAI2, JCHAIN, APOA5, BSG, OGDHL, VAMP3, VAC14, CHGA, GP6, SACM1L, FLNA, ORM2, GSTO1, SYK, SHBG, ACE, RAB14, HNRNPA2B1, GAPDH, PLP2, CD3G, LAT2, ARHGDIB, SLC36A1, PFKL, TXNIP, ADGRG6, CCT5, STMN1, RAB27B, TGM1, MAP1B, PSMB3, ART4, IQGAP2, LRRC25, KRT10, RAB13, PSAP, ACLY, CSTB, HSP90AB1, GANAB, DLD, CD74, SH3BGRL, SLC14A1, POSTN, ALDOB, OLFM4, HEG1, HLA-C, ADA, ATP6V1C1, LTBP1, MYL1, ANXA6, TTR, ANXA7, TBC1D30, CDC42, YWHAH, PSMC5, EHD1, A2M, FABP1, LTA4H, GSTP1, MAN1A1, RECK, UMAD1, FAM234B, AHSP, SAA1, SERPINA12, VTN, PPIA, JAM2, MARCKSL1, SVIP, PSME2, SERPINA10, SIDT2, CTSG, PLTP, ACTR1A, LGALS9, SFN, PNLIP, SLC38A2, ECE1, PKP1, SYN1, TPI1, PTK7, CDC50A, CAMKV, AMBP, MDH2, SPTBN4, LGALS3BP, COLEC11, APOA4, F13B, STXBP2, ACP1, IL1RAP, FN1, VDAC1, TNFAIP2, CD109, HSPD1, GNA11, TNXB, IHH, FCN3, GPX4, ATP2A1, HLA-F, COLEC10, ITIH4, LMNA, RNF123, CD6, PSMB5, GOT1, PTPRC, ARF6, SLC46A1, NOTCH1, PLPP3, CCT6B, CMTM5, RPS13, SYNGR1, MADCAM1, ACTN4, EPS15, INHBC, KRT18, HCK, LTF, CNN2, MTPN, APOB, ERP29, CUL2, ZAP70, CNRIP1, ATP1A2, GNAS, XPO1, C6, GGH, LGALSL, TAGLN, CDSN, SLC22A16, DBH, TGM3, ANGPTL6, BCHE, MBL2, CD3D, PALM, NCDN, DNPEP, KRT6B, COPS5, AP2A2, ENDOD1, EEF1A2, CLEC11A, PLSCR4, ALAD, C4B, SERPINC1, PRDX1, DIP2B, CPN2, PCSK9, MUC5B, ITGA4, COPS2, HAPLN3, SH3BGRL3, LILRB1, KRT16, CR1, RAB27A, MTARC2, PSMB7, C6orf120, HNRNPH2, GCA, TUBB4A, FLG2, NAPA, PGK1, DECR1, ANTXR1, CST3, CD84, GNB1, VASP, PTX3, DSG1, B2M, GARS1, LYZ, URB1, ELMO1, CNTN1, FPR1, PURA, C1orf56, SPN, F11R, FAF1, CD200, SYNJ1, ADIRF, MPIG6B, TCP1, RALA, GPS1, SYN2, RAB3A, PITHD1, C3, SELENBP1, CS, ESAM, APOA2, GLRX3, ORAI1, PNPLA8, ITLN2, PLA2G1B, SIRPG, PEBP1, C1orf21, HSP90AA1, A1BG, GAD2, LGALS1, MMRN1, TKT, RRAS, SLC12A5, SLC2A3, WDR1, VPS45, CES2, CAVIN2, FGR, LGALS3, CDH5, APP, G6PD, CD226, ATP1A1, MAPK14, THY1, SERPINA7, HYOU1, HPCAL1, ATP1B1, HRAS, HLA-DRB5, OIT3, CIB1, GSR, TKTL2, DCN, CLEC12A, DAG1, RAB6A, BCAM, CEP152, RAC2, ABCB6, DNAJA1, EPB41L2, ARPC2, GNAI3, ALB, VCAM1, AMPH, GBE1, RAB32, CRIP2, PSMC4, PABPC1, LXN, RHEB, PLXDC1, GNAL, PACSIN2, GNAO1, CAND1, FTCD, IPO7, MGP, ICAM4, DPYSL2, TXNDC17, TGFBR1, S100A14, WDR77, SCGB3A1, CHRNA10, CD5, ITIH2, ARHGDIA, SPTBN1, FGG, HLA-DRB1, TXNRD1, RBP5, GC, PTPA, HSP90B1, ITGB3, PFDN4, MATR3, KPRP, RNH1, APOC4, HGS, MYO1G, MAMDC2, STX6, PLS3, CNDP1, FBXO7, GNAI1, SEC24C, ISOC1, CAMK2A, IMPDH2, ATP6V0A2, KATNAL2, CALML5, NDRG1, HGFAC, HSPA12A, TYROBP, APOC1, F8, PSMB2, PZP, PGLYRP2, RAP2C, KRT13, IDH1, ESD, HSPG2, RAB5C, FCGRT, SNAP91, SEPTIN7, TBXAS1, SDF4, PTPRJ, MEP1A, SLC12A2, ANXA1, ACTR2, VPS29, PTPRE, CD2, ATP2A2, CYBRD1, FCGR3A, TREM1, NID1, BTN3A1, YWHAQ, SKP1, SLC30A1, BLVRA, DBNL, PDLIM1, SLC38A5, LSR, PDCD6, UBE2O, EIF6, TSG101, TUBB3, CDC37, HK3, YWHAZ, PALS2, ABI1, GET3, SKAP2, POF1B, PCDH18, AP2S1, RUVBL2, ARPC5, PRKAR1A, MAP1A, CAB39, ACTBL2, PRKACG, AP2M1, PTPRA, PSMB8, UBE2L3, TTLL12, CCT7, TRPC6, C4A, ABCG2, ATP5F1B, VTI1A, IGLL1, CD93, GBP1, IFITM3, ABCB11, DSC1, CD244, MARCO, CD9, FHL1, SELPLG, PCBP1, CYBA, HNRNPH3, GOT2
Column: 41598_2025_19223_MOESM1_ESM.xlsx-List_of_peptides_identified-Unnamed_3; 41598_2025_19223_MOESM1_ESM.xlsx-List_of_proteins_identified-Unnamed_3

Genes (16): GLUD1, NIPSNAP1, SH3GL2, HNRNPH3, SNAP25, CAMK2A, CELA3A, PLP1, CELA3B, CPLX2, ZG16, CTRC, SYN2, HSPA12A, PLA2G1B, SLC25A4
Column: 41598_2025_19223_MOESM2_ESM.docx-0-Protein

Genes (16): NDUFS3, MPO, PNLIP, IPO7, MGAM, VSNL1, SLC1A3, ENPP7, SNAP91, SDHB, VDAC1, DDX3X, SEPTIN7, NLGN2, NEFL, ICAM2
Column: 41598_2025_19223_MOESM2_ESM.docx-0-Protein_1

Paper: PMC12511336
